Paper: PMC10143309
Gene lists read by software from the paper's tables and supplementary files (Rummagene). Names were converted to human gene symbols, whatever the organism studied; row order is not kept.

Column: pharmaceuticals-16-00622.nxml--Unnamed_0
Caption: the physicochemical, pharmacokinetics, and drug-likeness properties of the 10 best hits (multiple targets inhibitors; **Table 2**)  Physicochemical, pharmacokinetics and drug-likeness properties of natural product-like compoundsC1C2C3C4C5C6C7C8C9C10
Genes (8): C6, C5, C9, C2, C4A, C7, C3, C12orf57
